Gene lists read by software from the paper's tables and supplementary files (Rummagene). Names were converted to human gene symbols, whatever the organism studied; row order is not kept.

Genes (8): TRPA1, TRPC1, TRPC3, TRPM2, TRPM4, TRPM7, TRPV1, TRPV4
Column: ijms-25-04784.nxml-Table_4-TRP_Channel

Genes (7): TRPA1, TRPM2, TRPM3, TRPM8, TRPV1, TRPV2, TRPV4
Column: ijms-25-04784.nxml-Table_2-TRP_Channel

Genes (5): TRPC3, TRPM2, TRPM3, TRPM8, TRPV1
Column: ijms-25-04784.nxml-Table_3-TRP_Channel

Paper: PMC11084600
